Paper: PMC10765899
Source: Rummagene, which extracts columns of genes from supplementary tables. Genes are given as human symbols even where the study used another organism, and not in the table's order.

Column: 13058_2023_1757_MOESM7_ESM.xlsx-CSL_binding_20_gene_sig-Table_S5_List_of_CSL_binding_sites_GO_annotation_and_KEGG_pathways_analysis_of_the_20-gene_signature; 13058_2023_1757_MOESM7_ESM.xlsx-pantherDB_20-genes_sign-Mapped_ID
Caption: JAG1, NPR3, FLT1 and PRELP genes represent functionally validated Notch downstream target genes [66, **7**]  Additional file 7. Table S5: List of CSL binding sites GO annotation and KEGG pathways analysis of the 20-gene signature
Genes (20): FAT2, FLT1, HEY1, HEY2, HEYL, JAG1, KIT, KRT14, KRT5, MT1X, NPR3, NRARP, PDGFRB, PLAT, PRELP, RHOV, SEMA5B, TNFRSF19, VSNL1, ZNF469

Column: 13058_2023_1757_MOESM7_ESM.xlsx-str-db_node_degree_20-gene_sig-string-db_node_degree_of_20-gene_signature
Genes (19): FAT2, FLT1, HEY1, HEY2, HEYL, JAG1, KIT, KRT14, KRT5, MT1X, NRARP, PDGFRB, PLAT, PRELP, RHOV, SEMA5B, TNFRSF19, VSNL1, ZNF469

Column: 13058_2023_1757_MOESM10_ESM.xlsx-single_distances-Unnamed_2
Caption: score for a random selection of genes (Additional file 1: Fig. S5F, Additional file **10**)  Additional file 10. Table S6: C. Centrality scores for previously published Notch signatures, as indicated and distance measurements for individual genes of each signature
Genes (832): AAK1, ABCC8, ABHD17C, ABL1, ABLIM1, ACAA2, ACOT7, ACOX2, ACTA2, ACTBL2, ADAM10, ADAM12, ADAM17, ADAMTS2, ADGRA2, ADGRG6, AGO1, AGO2, AGO3, AKAP12, AKAP13, AKT1, ALDH1A1, ALDH1A3, ALG9, ALPL, ANGPT2, ANGPTL4, ANKRD1, ANO6, ANXA5, ANXA6, APBA2, APBB1IP, APH1A, APH1B, APLN, APOBEC3B, APOBEC3C, APOE, APP, ARHGAP31, ARHGAP42, ARL6IP5, ARRB1, ARRB2, ARRDC1, ART4, ASCC3, ASCL1, ATF3, ATP2A1, ATP2A2, ATP2A3, ATP2B4, AXIN1, B4GALT1, BCL2, BCL2A1, BCL3, BCL6, BEND6, BEX3, BIRC2, BIRC3, BIRC5, BMP2K, BMP4, BMP7, BRCA1, BTK, CA12, CACHD1, CALCRL, CALU, CAMP, CANX, CAP2, CAPN2, CARD11, CARD14, CASP1, CASP7, CASZ1, CAVIN1, CBFA2T2, CBL, CBLN1, CBS, CCL17, CCL2, CCL20, CCL23, CCL5, CCN3, CCNC, CCND1, CCR7, CD2, CD276, CD28, CD300A, CD3D, CD3E, CD3G, CD4, CD46, CD69, CD7, CD74, CD80, CD83, CD86, CDH11, CDH15, CDH6, CDK3, CDK8, CDKN1A, CDKN1B, CEACAM1, CEACAM19, CEP55, CFAP410, CFH, CHAC1, CHI3L2, CHUK, CIAO2B, CIRSR, CITED2, CKS1B, CLCF1, CLCN4, CLEC10A, CLEC3B, CLMB, CMA1, CMKLR1, CNTN1, CNTN6, CNTNAP2, COBLL1, COL11A1, COL13A1, COL18A1, COL1A1, COL2A1, COL4A6, COL5A3, COL6A1, COL6A2, COL8A1, CPE, CR1, CR2, CREB1, CREBBP, CSF1R, CSF2, CSF2RA, CSF3R, CTBP1, CTBP2, CTHRC1, CTLA4, CTNNA1, CTSG, CUL1, CUL3, CUL5, CX3CL1, CXCL1, CXCL5, CXCL8, CXCR4, DACT1, DCBLD1, DDIT4L, DDR1, DDRGK1, DDX18, DEPP1, DKK3, DLC1, DLGAP5, DLK1, DLK2, DLL1, DLL3, DLL4, DLX1, DLX2, DNAJC13, DNAJC21, DNER, DNM1, DSE, DSP, DTX1, DTX2, DTX3, DTX3L, DTX4, DTYMK, DUSP1, DUSP6, DVL1, DVL2, DVL3, DYM, DYRK2, EFNB1, EFNB2, EGF, EGFL7, EGFR, EGR1, EGR2, EGR3, ELANE, ENC1, ENHO, ENO1, EP300, EPN2, EPS15, EPS8, ERBB3, ERMP1, ERN1, ERRFI1, ESF1, ETS1, EXD3, EXTL3, F2R, F2RL1, FABP4, FABP7, FAM110B, FAM120A, FAM89A, FAT2, FBN1, FBXO42, FBXW11, FBXW7, FCER2, FEN1, FERMT3, FGF1, FGF10, FGF2, FGF7, FGFR3, FHL1, FILIP1L, FLOT1, FLT1, FLT4, FOSB, FOXC1, FOXO3, FOXS1, FRAS1, FURIN, FZD1, FZD4, FZD5, FZD7, GALNT11, GAS2, GAS6, GAS7, GATA2, GATA3, GATA5, GBP1, GCLC, GCNT2, GFI1, GFI1B, GFPT2, GJA4, GJA5, GJB3, GJB5, GNAI2, GPBAR1, GPC3, GPC4, GPR17, GPX4, GRB2, GSK3B, GSTA4, GSX2, GUCY1A1, GUSB, GYS1, GZMA, GZMB, GZMH, H4C7, HAPLN3, HAS2, HBEGF, HDAC1, HDAC10, HDAC11, HDAC2, HDAC3, HDAC4, HDAC5, HDAC6, HDAC7, HDAC8, HDAC9, HELLS, HES1, HES4, HES5, HES6, HEY1, HEY2, HEYL, HIF1A, HIF1AN, HIVEP2, HLX, HM13, HMGCR, HNRNPDL, HP, HR, HSF2BP, HSPA5, HSPB1, HSPB8, HSPD1, HTRA1, HUNK, ICAM1, ID2, ID3, IER3, IFI44L, IFIT2, IFITM1, IGFBP1, IKZF1, IL10RA, IL12A, IL12B, IL18BP, IL18R1, IL1B, IL1RAP, IL33, IL4, IL6, IL6ST, IL7R, INHBA, INPP5K, INTU, IRF7, ITCH, ITGA1, ITGAM, ITGAV, ITGB1BP1, ITGB2, JAG1, JAG2, JAK2, JMJD1C, JUN, JUNB, JUND, KAT2A, KAT2B, KCNF1, KCNJ5, KCNK1, KCNN4, KCTD10, KDM1A, KDM6B, KIAA1217, KIAA1755, KIF26B, KIT, KITLG, KLF10, KLF9, KLHL13, KLHL30, KMO, KRT14, KRT5, L3MBTL3, LAMA1, LAMB2, LAP3, LAT, LCK, LEF1, LEPR, LFNG, LGALS1, LGALS9, LHX6, LIFR, LILRB5, LIPG, LLGL1, LLGL2, LMCD1, LNX1, LPAR1, LRRC25, LYPD1, LYVE1, LYZ, MAD2L1, MAGEA1, MAGT1, MAML1, MAML2, MAML3, MAMLD1, MAOA, MAP1A, MAPK1, MAPT, MARCKS, MARK2, MATK, MATN2, MCAM, MCF2L, MDK, MEGF10, MELK, MESP1, METTL25, METTL3, MFAP1, MFAP2, MFAP5, MFNG, MFSD2A, MGP, MIB1, MIB2, MMP14, MPO, MPP2, MPRIP, MT1X, MTPN, MX1, MYC, MYCBP, MYF5, MYOD1, N4BP2L2, NAPG, NBEA, NCALD, NCF2, NCF4, NCOA2, NCOR1, NCOR2, NCSTN, NECTIN4, NES, NET1, NEURL1, NEURL1B, NFATC1, NFKB1, NFKB2, NFKBIA, NHS, NIBAN2, NINJ1, NOCT, NOD2, NOS3, NOTCH1, NOTCH2, NOTCH2NLA, NOTCH2NLB, NOTCH2NLC, NOTCH3, NOTCH4, NPR3, NQO1, NR6A1, NRARP, NREP, NRG1, NRXN3, NTN4, NUMB, NUMBL, OCLN, OGDH, OLFML2A, OLFML2B, P2RY10, PAK2, PALM2AKAP2, PAPPA, PARP12, PBX1, PCF11, PCYT1A, PDCD10, PDCD6, PDE10A, PDGFRB, PDK4, PGF, PGLYRP1, PGR, PHB2, PHLDA1, PI15, PIK3R1, PIK3R2, PIK3R3, PKN1, PLA1A, PLAAT4, PLAC9, PLAT, PLAUR, PLEKHG1, PLEKHG5, PLSCR1, PLSCR2, PLXDC2, PLXND1, PNMA2, POFUT1, POGLUT1, POLD4, POSTN, PPARD, PRAG1, PRELP, PRKCA, PRKCI, PRR5, PRR5L, PSEN1, PSEN2, PSENEN, PSMA1, PSMA2, PSMA3, PSMA4, PSMA5, PSMA6, PSMA7, PSMB1, PSMB10, PSMB2, PSMB3, PSMB4, PSMB5, PSMB6, PSMB7, PSMB8, PSMB9, PSMC1, PSMC2, PSMC3, PSMC4, PSMC5, PSMC6, PSMD1, PSMD10, PSMD11, PSMD12, PSMD13, PSMD14, PSMD2, PSMD3, PSMD4, PSMD5, PSMD6, PSMD7, PSMD8, PSMD9, PSME1, PSME2, PSME3, PSMF1, PTCRA, PTDSS1, PTGS2, PTHLH, PTK2, PTK2B, PTPN14, PTPN22, PTPRN, PTX3, RAB11A, RAB11FIP4, RAB6A, RAG1, RAG2, RALGPS1, RAP1GAP2, RBBP8, RBM15, RBP1, RBPJ, RBPJL, RBX1, RDH5, RELB, RFNG, RHOV, RING1, RIPK2, RITA1, RMP64, RND3, RNF149, RNF7, RNGTT, ROBO1, ROBO2, RPL39L, RPS27A, RPS6KB1, RRAS, RRAS2, RTCB, RUNX3, S100A13, S100A2, S1PR1, S1PR3, SACK1A, SAMD1, SAMHD1, SAP30, SAT1, SBDS, SCARA5, SCARB2, SCD5, SCX, SDC2, SEC14L2, SEC23A, SEC24B, SEC24C, SEC61A1, SEC62, SEL1L, SELENOM, SELP, SEM1, SEMA5B, SEMA7A, SERBP1, SERINC5, SERPINB2, SERPINE1, SFPQ, SFRP4, SHANK2, SHQ1, SKP1, SKP2, SLC12A3, SLC15A3, SLC26A2, SLC30A3, SLC35C1, SLC35H1, SLC40A1, SLC43A2, SLC46A3, SLC4A3, SLC7A11, SLC7A5, SLIT2, SLIT3, SMAD3, SMAD6, SMAD7, SMAD9, SNAI1, SNAI2, SNED1, SNN, SNW1, SNX25, SNX9, SOCS3, SORBS2, SOX11, SOX6, SOX8, SP110, SPARC, SPATA13, SPEN, SPHK1, SPINT2, SPOCD1, SPSB1, SPTLC2, SQSTM1, SRC, SREBF2, SRP54, ST3GAL3, ST3GAL4, ST3GAL6, STAT1, STAT3, STAT4, STAT5A, STOM, STON2, SULF1, SUSD1, SYNJ2BP, TACC2, TACC3, TACSTD2, TAGLN, TBL1X, TBL1XR1, TCAP, TCF7L2, TCIM, TFDP2, TFRC, TGFB2, TGFB3, TGM5, THBS1, THY1, TIMP1, TLE1, TLE2, TLE3, TLE4, TM2D3, TMC3, TMCC1, TMED2, TMEM158, TMEM33, TMSB4X, TNF, TNFRSF10B, TNFRSF18, TNFRSF19, TNFRSF21, TNFSF10, TNFSF11, TNFSF15, TNRC6A, TOX, TP63, TPM1, TPSD1, TRAF1, TRAT1, TREM2, TREML1, TRIM22, TRIM5, TRIP12, TRIP13, TRPV4, TSC22D1, TSPAN14, TSPAN15, TSPAN5, TSPEAR, TUBA1A, TUBB4B, TXNIP, UBA52, UBASH3B, UBB, UBC, UBE2L6, UXT, VAV3, VCAM1, VDR, VEGFA, VILL, VIM, VPREB1, VPS18, VSNL1, WNT1, WNT2, WNT5A, WWC1, WWP2, YAE1, YAP1, YBX1, YBX3, YJEFN3, YTHDF2, YWHAZ, YY1, ZAP70, ZBTB7A, ZFP36L1, ZMIZ1, ZNF268, ZNF469

Column: 13058_2023_1757_MOESM3_ESM.xlsx-8_and_72h_FC_vs_DAPT-Unnamed_4
Caption: (Fig. 2B, and for the full list of differentially expressed genes, see Additional file **3**)  Additional file 3. Table S2: List of all DEGs (up- and downregulated) from the 8- and 72-h timepoints for all breast cancer cell line datasets
Genes (732): AAK1, AARSD1, AATF, ABCA5, ABCE1, ABCF2, ACE2, ACER2, ACHE, ACOT4, ACTL8, ADAMTSL5, ADD1, ADISSP, ADRA2B, ADSL, AGPAT5, AHCY, AHSA1, AIMP2, AIRIM, AK2, ALDH18A1, ALDH3A1, ALDH3A2, ALDH3B1, ALKBH2, ALS2CL, AMD1, AMPD2, ANAPC7, ANTXR2, APEX1, APPL2, APTX, ARFGAP3, ARHGAP12, ARHGAP22, ARMC6, ARRDC1, ARRDC3, ARSA, ASAH1, ASB13, ASNSD1, ATP8B1, AXIN2, B3GNT3, BCAS1, BCCIP, BCL10, BEND3, BMF, BMP3, BMS1, BNIP1, BNIPL, BPIFB1, BRIX1, BSDC1, BYSL, C11orf52, C1QBP, C1orf54, C9orf78, CACNA1I, CACNB3, CALCOCO1, CAMKK1, CAPN5, CCDC149, CCDC59, CCDC86, CCDC88B, CCND1, CCT2, CCT3, CCT5, CCT6A, CCT7, CCT8, CD320, CD63, CD68, CDC123, CDC25A, CDH5, CDK4, CDK6, CHCHD4, CHST7, CHSY1, CIAPIN1, CLDN4, CLN6, CLNS1A, CLP1, CLPX, CLUL1, CNNM1, CNOT10, COL16A1, COL21A1, COPS6, COQ3, CORO1B, CPEB1, CPEB4, CTDNEP1, CTDSP2, CTNND1, CTRL, CTSA, CTTNBP2NL, CYBRD1, CYP20A1, CYP4F12, DBNDD2, DCAF13, DCTPP1, DCUN1D5, DDX1, DDX10, DDX18, DDX19A, DDX20, DDX21, DDX24, DDX28, DDX55, DEPDC7, DFFA, DFFB, DHRS12, DHRS9, DHX33, DIO2, DKC1, DLEC1, DNAAF2, DNAJA2, DNAJB2, DNAJC2, DNASE1, DOCK8, DOK5, DPH2, DPH5, DRG1, DUOXA1, DUSP16, DUSP22, DUSP6, DUSP7, DUSP8, DZIP1, E2F5, EBNA1BP2, EBPL, ECE2, EEF1B2, EEIG1, EFEMP2, EFTUD2, EI24, EIF2B1, EIF2B5, EIF3B, EIF3I, EIF3K, EIF4A1, EIF4A3, EIF4E, EIF5A, EIF5AL1, EIF5B, ELAC2, ELAVL1, EMG1, ENTPD4, ENTPD5, ENTPD8, EPB41L4B, EPS8L2, ERH, ERI3, ERV3-1-ZNF117, EXOC7, EXOSC2, EXOSC3, EXOSC7, FABP5, FAM110C, FAM78A, FARSB, FBL, FBXL2, FBXO34, FCHSD1, FH, FKBP4, FLVCR1, FOXO3, FRK, FRMPD3, FRY, FTSJ1, FUT2, FUT3, FXN, GAR1, GART, GAS1, GCSH, GEMIN4, GEMIN5, GEMIN6, GEMIN7, GLB1, GLB1L2, GLRX5, GMPS, GNL2, GNL3, GOLGA7B, GOLIM4, GOT2, GPATCH4, GRIN2A, GRN, GRPEL1, GRWD1, GSPT1, GTF3C2, GTPBP3, GTPBP4, H6PD, HDAC2, HEATR1, HEATR3, HES1, HES4, HEXA, HEY1, HGSNAT, HNRNPAB, HNRNPD, HNRNPK, HR, HS6ST3, HSP90AB1, HSPA9, HSPD1, IDH1, IER5, IGFBP5, IL20RA, ILF2, IMP4, IMPDH2, INTS10, IPO4, ISG20L2, ISOC2, ITGB4, ITSN1, JRKL, JTB, KAT6B, KBTBD6, KCNMB3, KDM1A, KHNYN, KIAA0232, KIAA0319L, KLF3, KLHL30, KLHL36, KLRG2, KRABD2, KRT6A, KRT6B, LASP1, LCLAT1, LCMT1, LDHB, LDHD, LETM1, LMBR1L, LPIN1, LPIN2, LRP10, LRRC10B, LSM1, LTBP3, LTV1, LYAR, LYSMD2, MAGOH, MAGOHB, MCAT, MDH2, MED27, MEIS2, METAP1, METAP2, MGAM, MIA3, MICAL1, MIX23, MKNK1, MMACHC, MOB3C, MON1A, MON1B, MPHOSPH10, MPV17L2, MRPL1, MRPL11, MRPL12, MRPL14, MRPL15, MRPL16, MRPL17, MRPL21, MRPL3, MRPL36, MRPL37, MRPL42, MRPL50, MRPS12, MRPS17, MRPS2, MRPS23, MRPS26, MRPS27, MRPS34, MRPS35, MRTO4, MT1X, MTFR1, MTHFR, MTPAP, MUC20, MUC3A, MVP, MXD1, MYC, MYD88, MYO7B, MYOM1, MYPOP, NAA15, NAA25, NAGK, NANOS1, NCOA2, NCOA3, NCSTN, NDUFAB1, NDUFAF4, NETO2, NEU1, NEU3, NFXL1, NGDN, NHP2, NIP7, NKRF, NLE1, NME1, NOC3L, NOL11, NOL8, NOL9, NOLC1, NOM1, NOP14, NOP16, NOP2, NOP56, NOP58, NOPCHAP1, NOS1AP, NPHP3, NPM3, NPR3, NRARP, NSUN2, NT5C2, NTF4, NUCLEOLIN, NUDC, NUDCD1, NUDT19, NUFIP1, NUP35, NUTF2, NXT1, OFD1, ORAI3, OSGIN1, OXNAD1, PA2G4, PAICS, PAK1IP1, PARK7, PBXIP1, PCGF3, PCID2, PDAP1, PDCD2, PDCD2L, PDCD5, PDE5A, PDHA1, PDSS1, PDXP, PEG3, PFDN2, PFKM, PGAM5, PGPEP1, PHB1, PHB2, PHF5A, PIGW, PIK3IP1, PIP, PIP5K1B, PLA2G4C, PLA2G4F, PLB1, PLCD1, PLEKHA6, PLEKHM1, PLK2, PNP, PNPLA2, PNPLA7, PNPLA8, PNPT1, PNRC1, POLD2, POLE3, POLE4, POLR1C, POLR1E, POLR2D, POLR2H, POLR3D, POLR3K, POP7, PPARGC1B, PPAT, PPCS, PPIA, PPIL1, PPM1G, PPP1R13B, PPP2R5B, PRCC, PRDX4, PRELID1, PRMT3, PRMT5, PRPF19, PRPF4, PRR15, PRR3, PSAP, PSCA, PSMA5, PSMB2, PSMB5, PSME3, PSMG1, PTAFR, PTDSS1, PTGES, PTK7, PTPN2, PTPN6, PTPRH, PTTG1IP, PUS10, PUS7, PWP1, RAB11FIP4, RAB26, RAB43, RAB5B, RABEPK, RAN, RANBP1, RAPGEF3, RASL11B, RBM17, RCL1, RETSAT, RGPD1, RHCE, RHOV, RILP, RIOK1, RIOK2, RIOK3, RIT1, RNF103, RNF141, RNF39, RNF43, RP9, RPF2, RPIA, RPP40, RPUSD2, RRAS, RRP15, RRP1B, RRS1, RSL1D1, RSPH3, RUVBL1, RUVBL2, RWDD1, S100A3, S100A4, SART3, SCAMP2, SCD5, SCO1, SDCBP, SDCBP2, SDHB, SECISBP2L, SEH1L, SEMA3B, SENP3, SERBP1, SESTD1, SET, SF3A3, SF3B3, SFN, SHC1, SHC2, SHISA4, SIX2, SLC16A10, SLC16A13, SLC16A4, SLC19A1, SLC24A1, SLC25A19, SLC25A32, SLC25A34, SLC26A11, SLC27A5, SLC29A1, SLC37A1, SLC47A2, SLC67A1, SLC7A8, SLC9A1, SLFN5, SLIRP, SMN1, SMPD1, SNAP23, SNCG, SNRPA, SNRPA1, SNRPB, SNRPC, SNRPD1, SNRPD2, SNRPE, SNRPF, SNRPG, SNX25, SNX33, SPPL3, SQSTM1, SRCIN1, SRGAP3, SRM, SRP72, SRPRB, SRRD, SRSF1, SRSF7, SSB, SSBP1, SSH3, SSRP1, STOML2, STX6, SUCLG1, SULF2, SUPT16H, SUPV3L1, SVEP1, SYNRG, SYTL2, TAF1A, TAF5, TAGLN2, TARDBP, TATDN2, TBCA, TCOF1, TCP1, TEP1, TESC, TFB1M, TFB2M, THAP1, THAP11, THG1L, THNSL2, TIMCC, TIMM10, TIMM17A, TIMM22, TIMM23, TIMM8A, TIMM9, TINF2, TIPIN, TIRAP, TK2, TMC1, TMC5, TMC6, TMEM106A, TMEM127, TMEM140, TMEM154, TMEM184B, TMEM216, TMEM52, TMEM53, TMEM61, TMEM63B, TMPRSS4, TMUB2, TOB1, TOE1, TOMM22, TOMM5, TOMM6, TP53INP1, TP53INP2, TRAP1, TRIAP1, TRIM56, TRIM65, TRIM7, TRIOBP, TRIP10, TRIP4, TRIT1, TRMT11, TRMT6, TRNP1, TRPM4, TSC1, TSHZ2, TSPAN14, TSR1, TXLNB, TXLNG, TXNDC5, UBA2, UBA52, UBE2H, UBE2M, UBE2N, UBFD1, UCK2, UNG, URB2, USP10, USP53, USP7, UTP14A, UTP15, UTP18, UTP6, VASN, VMAC, VPS13D, VPS39, VPS72, VPS8, VSNL1, WDR12, WDR43, WDR46, WDR5, WDR74, WDR77, WDR89, WNT10B, WRNIP1, XKRX, XPO5, XRCC6, YBX1, YPEL3, YWHAE, ZBTB2, ZC3H15, ZFAND3, ZFYVE1, ZNF135, ZNF180, ZNF254, ZNF30, ZNF469, ZNF48, ZNF496, ZNF566, ZNF57, ZNF584, ZNF689, ZNF708, ZNF737, ZNF862, ZNF91, ZNHIT6

Column: 13058_2023_1757_MOESM3_ESM.xlsx-8_and_72h_Jag1_vs_FC-Unnamed_4
Genes (41): ARHGEF10L, ASB2, ATP13A5, DSP, FAM43A, FAT2, FLT1, GPR39, HES1, HEY1, HEY2, HEYL, ID3, INSR, JAG1, KCTD12, KRT16, LETM2, LOXL4, LRRC32, NOTCH3, NRARP, OLFML2B, PCDH8, PCDHGC3, PDE7A, PDZD2, PELI1, PLEKHA7, PLEKHG2, PRODH, RAB11FIP1, RHOV, RIPK4, RUNX3, SAT1, SEMA5B, SOX9, VASN, VOPP1, WNT7B

Column: 13058_2023_1757_MOESM3_ESM.xlsx-8h_Jag1_vs_FC-Unnamed_4
Genes (14): FAM43A, HES1, HEY1, ID3, JAG1, LETM2, MET, NOTCH3, NPR3, NRARP, RAB11FIP1, RHOV, RIPK4, TMEM51

Column: 13058_2023_1757_MOESM3_ESM.xlsx-8h_Jag1_vs_DAPT-Unnamed_4
Genes (367): ABCC1, ABCF2, ABHD4, ACOT11, ACTBL2, ADA, ADAM19, ADAMTS15, ADD1, ADORA2B, ADPGK, AK2, ALKBH2, ALPK3, AMPD2, ANKRD16, ANKRD6, ANKS6, ANTXR2, APEX1, ARHGAP12, ARHGAP20, ARHGAP27, ARHGEF35, ARHGEF5, ARID3A, ARID5B, ARL4C, ARL9, ARRDC3, ASTE1, ATP8B1, ATXN1, AXIN2, B3GNT3, BCL10, BCOR, BKGD, BMF, BMS1, BYSL, BZW2, C18orf21, C1QL2, C1QTNF1, CACNA1I, CASP9, CCNA1, CCNE1, CD2BP2, CENPV, CHCHD4, CKAP4, CNNM1, COL16A1, CPEB4, CPSF4, CREB3L1, CRISPLD2, CTDSP2, CTTNBP2NL, DAAM1, DBNDD2, DCLK2, DCTPP1, DDX10, DDX24, DENND3, DFFA, DFFB, DHODH, DHX33, DISP1, DKC1, DNAAF2, DNAJC6, DSP, DUSP8, ECE2, EEIG1, EFTUD2, EIF5B, ELAC2, ELF3, ENC1, EPB41L4A, ESYT1, EXOSC2, FAM110C, FAM43A, FAT2, FBL, FDFT1, FGD4, FGF5, FITM2, FKBP4, FLT1, FNBP1L, FOSL2, FOXI1, FOXO3, FRK, FUT2, GAS1, GEMIN4, GEMIN5, GEMIN6, GLIS2, GLRX, GLRX5, GNL2, GREB1L, HES1, HES2, HES4, HEY1, HEY2, HEYL, HMGCS1, HR, HSD17B7, HYAL4, ID3, ID4, IER5, IGFL1, IL1B, IL20RA, IMPDH2, INSIG1, INSR, INTS10, IRF2BPL, IRX5, ITGB4, ITSN1, IVL, JAG1, KAT2B, KAZN, KBTBD6, KCNB1, KCNK1, KCNN3, KCTD12, KDM1A, KIT, KLF3, KRT14, KRT16, KRT3, KRT5, LAS1L, LETM2, LGALSL, LMCD1, LPCAT4, LPIN1, LPIN2, LRRC57, LYAR, MAP3K4, MCAT, MCF2L2, MEIS2, MET, MKNK1, MMACHC, MON1B, MPHOSPH10, MRPL17, MRPL36, MRPS17, MRPS26, MRPS27, MRTO4, MSMO1, MT1X, MXD1, MYC, MYD88, NALF2, NANOS1, NAT10, NCOA2, NCOA3, NCOR1, NDUFAF4, NEIL2, NET1, NETO2, NKRF, NMNAT2, NOA1, NOL11, NOL9, NOLC1, NOP14, NOP56, NOPCHAP1, NOTCH3, NPR3, NR3C2, NRARP, NRBP1, NUCLEOLIN, NUMB, NXT1, OAF, OVOL1, PA2G4, PCDH8, PCDHGC3, PDCD7, PDGFRB, PDSS1, PDXP, PDZD2, PEX5, PKP1, PLAT, PLCXD2, PLEKHA2, PLEKHA7, PLEKHO2, PLK2, PNPLA8, PNRC1, POLE3, POLG2, POLR1C, POLR1E, POLR2D, PPARGC1B, PRELP, PRKD1, PRMT5, PRPF19, PRPF4, PRR15, PRR3, PSMG1, PTAFR, PTX3, PUS10, PWP1, RAB11FIP1, RAB11FIP4, RAB30, RAB3A, RAB5B, RABEPK, RALGPS1, RALGPS2, RANBP9, RAPGEF3, RAPH1, RASL11B, RCL1, RGS4, RHOV, RIOK1, RIPK4, RIT1, RNF103, ROR1, RPUSD4, RRP1B, RUNX2, RUNX3, RUVBL1, RYBP, S1PR2, SACK1A, SAT1, SCD5, SCIN, SDCBP, SECISBP2L, SECTM1, SEMA3C, SEMA5B, SENP3, SERPINB1, SF3A3, SH3BP4, SH3BP5, SIGMAR1, SIK1, SLC16A13, SLC45A3, SLC48A1, SLC5A6, SLFN5, SMAD3, SNX33, SNX9, SOX15, SOX9, SRPRB, SRRD, SRSF8, ST6GALNAC6, STOM, STX6, STYK1, SULF2, SUPV3L1, TBC1D8, TGIF2, TGM2, TIMM17A, TMC5, TMEM109, TMEM138, TMEM154, TMEM177, TMEM51, TMPRSS13, TNFRSF19, TOB1, TOE1, TP53INP1, TPPP, TRIM65, TRIOBP, TRIT1, TRMT5, TRPV3, TRUB2, TSC22D2, TSPAN14, TSR1, TTLL11, TTPAL, UBAP1, UCK2, USP53, UTP18, VASN, VEZF1, VSNL1, WDR12, WDR35, WDR46, WDR5, WDR74, WDR89, WIPF2, WNT4, WRNIP1, XPO5, XXYLT1, ZC3H15, ZFAND6, ZFYVE1, ZHX2, ZNF324, ZNF343, ZNF469, ZNF550, ZNF566, ZNF57, ZNF584, ZNF689, ZXDA

Column: 13058_2023_1757_MOESM3_ESM.xlsx-72h_Jag1_vs_FC-Unnamed_4
Genes (29): AKR1B1, AQP9, ARHGAP6, ARL4C, DSP, FLT1, GADD45G, GPR39, HEY1, HEY2, HEYL, KCTD12, LETM2, LOXL4, MYPN, NHS, NRARP, NTRK2, OLFML2B, PDZD2, RHOV, SEMA5B, SH3KBP1, SLC36A1, SOX9, STXBP5, TPPP, WNT7B, ZNF608
